Paper: PMC9712573
Gene lists read by software from the paper's tables and supplementary files (Rummagene). Names were converted to human gene symbols, whatever the organism studied; row order is not kept.

Column: 41431_2022_Article_1177.pdf-2-able_1
Genes (5): COL4A4 COL4A5 COL4A3 UMOD HNF1B

Column: 41431_2022_1177_MOESM1_ESM.pdf-1-Unnamed_0
Caption: leading CKD etiology. A detailed explanation of the filter criteria is provided in the **Supplementary Methods**  Supplementary Notes
Genes (5): HNF1B REN DNAJB11 COL4A5 GATM

Column: 41431_2022_1177_MOESM1_ESM.pdf-2-Unnamed_0
Caption: leading CKD etiology. A detailed explanation of the filter criteria is provided in the **Supplementary Methods**  Supplementary Notes
Genes (6): ZNF423 TTC21B ANKS6 NPHP3 CEP290 IQCB1
